Source: Rummagene, which extracts columns of genes from supplementary tables. Genes are given as human symbols even where the study used another organism, and not in the table's order.

Genes (83): ACTR10, ADGRG4, AIFM2, ARHGAP40, CASQ2, CCDC50, CCNF, CDAN1, CDKAL1, CDKL5, CEP120, CES1, CFAP61, CFP, CHAF1A, CHRDL1, CLEC4G, CMIP, COL28A1, COL8A2, CTSW, DDX31, DMKN, EFR3A, EPS15, FAP, FGD1, FOSL2, GABRA2, GABRB2, GIT1, GPR137, GSDMA, HACL1, HARBI1, HMBS, IGF2, IL13RA2, IL2RG, IRAK1BP1, ITGA4, ITPRID2, KDM6B, KLHDC1, LGR4, LIPH, MAPK10, MRI1, MUC16, MUC4, NCOR1, OLFM1, PACSIN1, PARP6, PCSK4, PDE4D, POLR2B, RAB6A, RASGRP3, RBM39, RIC8A, RIPK2, RWDD1, SARDH, SDK2, SEH1L, SENP7, SETDB1, SLC17A5, SLC35A2, SLC6A6, SMARCC1, SREBF1, STEEP1, TAF7L, TEX14, TIMELESS, TMEM175, TTC13, TTC3, UNC79, WDR27, ZMIZ1
Column: 41390_2025_4612_MOESM4_ESM.xlsx-Sheet1-Unnamed_11

Paper: PMC13638472
